Paper: PMC9410577
Source: Rummagene, which extracts columns of genes from supplementary tables. Genes are given as human symbols even where the study used another organism, and not in the table's order.

Column: medi-101-e30194.nxml--Gene_symbol
Caption: were performed. The results of the final molecular docking study are shown in Table **4**  Molecular docking of curcumin with Aβ and tau pathology associated AD targetsCSF1RARBACE1HMOX1AGERGSK3BIL1BSTAT3NFKB1
Genes (25): IL1A, TREM2, SERPINE1, HSD11B1, CSF1R, PTGS1, MTOR, TLR4, PTGS2, PRKN, APP, AKT1, BACE1, GSK3B, EGFR, IL6, NFKB1, TOP2A, AGTR1, IL1B, PTGES, MAOA, ADAM17, HMOX1, STAT3

Column: medi-101-e30194.nxml--Gene_symbol_1
Genes (24): AR, RAB7A, CTNNB1, AGER, BRCA1, MET, LRRK2, CHAT, ESR2, PPARG, IL10, VEGFA, TP53, DRD1, SQSTM1, TGFB1, IL2, POLG, MAPK1, SERPINA1, IL4, CASP3, CRP, TNF

Column: medi-101-e30194.nxml--Target
Genes (9): STAT3, HMOX1, NFKB1, GSK3B, CSF1R, IL1B, AGER, AR, BACE1
